Paper: PMC2905278
Gene lists read by software from the paper's tables and supplementary files (Rummagene). Names were converted to human gene symbols, whatever the organism studied; row order is not kept.

Column: 6605725a.nxml--Unnamed_0
Caption: responsible for cellular functions such as growth, signal transduction, cell cycle regulation and angiogenesis (**Table 4**)  Genes regulated in Tera-1 cells in response to HP-14 15 μM for 48 h predicted by human angiogenesis and human cancer pathway arrayDownregulated genesPDGFANFKB1NFKBIAPDGFBMTA1KDRCXCL5CDKN1BMMP2MTA2JUNCDK2SERPINB5ITGA4BRCA2EGFRAKT1PRKDCHTATIP2FGF2CDC25ASERPINB2Upregulated genesFGFR2COL18A1CCNE1PNNTIE1ITGB5CDK4NME1ITGB1BIRC5TIMP1VEGFBTNFRSF1ATNFRSF10BCDKN1APLAUITGA3TERT
Genes (40): AKT1, BIRC5, BRCA2, CCNE1, CDC25A, CDK2, CDK4, CDKN1A, CDKN1B, COL18A1, CXCL5, EGFR, FGF2, FGFR2, HTATIP2, ITGA3, ITGA4, ITGB1, ITGB5, JUN, KDR, MMP2, MTA1, MTA2, NFKB1, NFKBIA, NME1, PDGFA, PDGFB, PLAU, PNN, PRKDC, SERPINB2, SERPINB5, TERT, TIE1, TIMP1, TNFRSF10B, TNFRSF1A, VEGFB
